Paper: PMC11573866
Gene lists read by software from the paper's tables and supplementary files (Rummagene). Names were converted to human gene symbols, whatever the organism studied; row order is not kept.

Column: 42414_2024_362_MOESM1_ESM.docx-1-Gene
Genes (8): CCS, NRP1, PPP4C, MYRIP, CDS2, GAPDH, POLR1D, PLEKHA5

Column: 42414_2024_362_MOESM1_ESM.docx-5-Gene
Genes (7): PPP4C, POLR1D, MYRIP, CDS2, NRP1, PLEKHA5, CCS
